Gene lists read by software from the paper's tables and supplementary files (Rummagene). Names were converted to human gene symbols, whatever the organism studied; row order is not kept.

Genes (12): INTS6, NKX3-1, DPYSL3, MAS1, VEZT, KLF4, TP53, WT1, VHL, PTEN, FHIT, HIC1
Column: main.nxml--Classification
Caption: categorized according to their function and the pathways which they control, see below and **Table 1**  Summary of studies investigating upregulation of TSGs using saRNAs in cancersCell-cycle arrestTP53VHLInhibit pro-proliferative signaling pathwaysINTS6HIC1PTENMaintain cell morphology and motilityVEZTDPYSL3NKX3-1Promote apoptosisFHITFunction unknown/unclearKLF4WT1MAS1

Paper: PMC9840112
